Paper: PMC9773396
Gene lists read by software from the paper's tables and supplementary files (Rummagene). Names were converted to human gene symbols, whatever the organism studied; row order is not kept.

Column: Table2.XLSX-Sheet1-Unnamed_0
Caption: Click here for additional data file
Genes (58): BABAM2 BRCA1 CSNK2A1 BIRC2 DAXX UFL1 NBN CHEK1 ATM CRADD RAD50 CDC25A UBA3 RFC5 SUMO1 NAE1 CDKN2A E2F1 PIDD1 HDAC1 ATR TFDP1 BLM RBBP8 XRCC4 XRCC5 CDC25C SP1 PRKDC TP53BP1 TP53 UBE2M WDR48 USP7 DDRGK1 STK25 PLK2 CDK2 PML ARHGEF4 MRE11 CTNNB1 APC MDM2 XRCC6 CASP2 ATAD5 AXIN1 H2AX FKBP6 TELO2 MYC AVEN CHEK2 RB1 MDC1 CDK5RAP3 TAOK1
